Source: Rummagene, which extracts columns of genes from supplementary tables. Genes are given as human symbols even where the study used another organism, and not in the table's order.

Genes (33): TOP3B, DOC2A, QPRT, FIMP1, TLCD3B, TAOK2, PRODH, SPN, ACOX3, MAZ, TMEM219, ALDOA, SH3TC1, KIF22, MAPK3, PRRT2, ZG16, DPP6, SEZ6L2, KCTD13, ASPHD1, C16orf54, TBX6, PAGR1, CDIPT, YPEL3, PTPRD, INO80E, HIRIP3, HTRA3, PPP4C, GDPD3, MVP
Column: fgene-12-575830.nxml--Genes
Caption: out of seven types of CNVs, and no genes was found in 8p23.2 locus (**Table 4**)  The 37 genes within these pathogenic CNVsACOX3HTRA3SH3TC1DPP6–PTPRDMIR-4675SPNQPRTC16orf54ZG16KIF22MAZPRRT2PAGR1MVPCDIPTSEZ6L2ASPHD1KCTD13TMEM219TAOK2HIRIP3INO80EDOC2AC16orf92FAM57BALDOAPPP4CTBX6YPEL3GDPD3MAPK3DGCR5DGCR9PRODHTOP3B

Paper: PMC8165445
